Source: Rummagene, which extracts columns of genes from supplementary tables. Genes are given as human symbols even where the study used another organism, and not in the table's order.

Genes (6): CLNK, DEFB131A, DRD5, SLC2A9, WDR1, ZNF518B
Column: pone.0088088.s001.docx-0-Gene
Caption: This screening process yielded no significant signals among European trios (see Figure S1 in **File S1**)  Supporting information. Figure S1.1: Manhattan plot with P values from likelihood ratio tests with 1 degree of freedom testing for GxSmoking interaction among 272 European CP trios. Figure S1.2 Manhattan plot with P values from likelihood ratio tests with 1 degree of freedom testing for GxAlcohol consumption interaction among 272 European CP trios. Figure S1.3 Manhattan plot with P values from likelihood ratio tests with 1 degree of freedom testing for GxMultivitamin supplementation consumption interaction among 272 European CP trios. Figure S2: Q-Q plot with P values from likelihood ratio tests with 1 degree of freedom testing for GxETS interaction among 259 Asian CP trios (492,698 SNPs were left in Asian trios after quality control). The gray shaded region indicates 95% confidence band for order statistics. The numbers on the top axis indicate the respective locations for (ordered) expected –log10 p-values. (e.g., the number 1 (10) indicates the expected value, on the –log10 scale, for the minimum (i.e. the tenth smallest) p-value). Figure S3.1 LD plots for SLC2A9 among 259 Asian CP trios. Black squares represent r2 = 1; gray squares represent 0<r2<1; white squares represent r2 = 0. Figure S3.2 LD plots for WDR1 among 259 Asian CP trios. Black squares represent r2 = 1; gray squares represent 0<r2<1; white squares represent r2 = 0. Figure S4: P values from likelihood ratio test with 1 degree of freedom testing for GxETS interaction after including the imputed SNPs among Asian CP trios. Circles represent imputed genotypes using 1000 Genomes as a reference population and squares represent observed SNPs. Table S1.(DOCX)  Click here for additional data file

Paper: PMC3916361
